Paper: PMC8800137
Gene lists read by software from the paper's tables and supplementary files (Rummagene). Names were converted to human gene symbols, whatever the organism studied; row order is not kept.

Column: mmc1.docx-1-ACADVL
Caption: Supplementary Data 1
Genes (128): ACSL4 ACTA1 ACTC1 ADCY7 ADCYAP1R1 AEBP1 AFF2 AIRE AKR1C1 ALK AMBN ANGPT1 AP2A2 AP3S1 APLNR AQP1 ARHGAP4 ARHGDIA ARHGDIG ARSD ARSF ASIC2 ASL ATP2B4 AXL BBS4 BCHE BIRC3 C1S C4A CALCR CALD1 CBL CBLN1 CD38 CD44 CD6 CD63 CD99 CDC27 CDC42 CDKN2D CENPE CHRNB3 CNGA3 CNGB1 CNR1 COX6A2 CRAT CRYZ CSPG4 CTH CYB5R3 CYP2D6 DMWD DPYD DPYSL3 DRD5 EDNRB EGF EPHA8 FABP5 FABP6 FCGRT FGFR1 FKBP1B FMO2 FOXF2 GABRA3 GABRB1 GALNT2 GAP43 GCH1 GFAP GHR GLRA2 GNA12 GNG4 GPC5 GRID2 GRIK2 GRK6 GRN GRP GSTM2 GUCY1B1 HBE1 HBQ1 HMGCR HMGCS1 HOXB4 HPCAL1 HSP90AB1 HSPA5 HSPB1 HTR1A HTR2C HTR7 IL13RA2 IL3RA ITGB4 JUP KCNN3 LDHA LOXL1 LPA LPP LY6H MAFG MAOB MAP6 MDK ME1 MEST MOV10 MRPL49 MSH5 MSN MT1F MYH7 MYL6 PRMT2 RHOC S1PR1 SARDH VWA5A ZFHX3 ZFP36L2

Column: mmc1.docx-1-NEDD4
Caption: Supplementary Data 1
Genes (130): ACOX2 APLN ATG12 B3GALNT1 B3GALT2 B4GALT2 BAIAP3 BCL7C CHMP1A CHST1 DCAF5 DENND2B DIRAS3 DYNLL1 EEA1 FZD9 GALR2 GLRA3 GPR143 GPR68 H4C8 KLF7 KLK10 KYNU LRAT MAPK3 NID1 NIPSNAP1 NPY NPY1R NRP1 NTSR1 OAS3 OPRK1 OPRM1 OXTR P4HA2 PAFAH1B3 PCBD1 PCSK5 PDGFB PDLIM7 PEA15 PFKFB4 PHEX PIK3CD PKIA PKIB PNPLA4 PPIB PRODH2 PSMB10 PSMB2 PTCH1 PTGER4 PTS PYCR1 PYGL RAD21 RARS1 RBP4 RFC3 RGS9 RIPK2 RIT1 RIT2 RNGTT RTL8C S100A6 SCG2 SCN3A SCN7A SCN9A SEMA5A SERPINB8 SGSH SKAP1 SKAP2 SLC19A1 SLC1A4 SLC25A1 SLC4A3 SLC67A1 SLC7A4 SLIT1 SLIT3 SMARCD3 SNCA SNCG SNRPD2 SPRR2G SQLE SST SSTR1 SSTR2 ST7 STBD1 STK17A STK17B SUMO3 SYT4 TAC1 TAGLN2 TBCA TBXA2R TCEA3 TCTA TH THBD THRA TIMP1 TIMP2 TLR5 TP53BP1 TRH TRHR TRIM27 TSPAN4 TTPA TUBA4A TUBB2A TUSC3 TXN UCHL1 USP14 USP5 WNT10B WNT11 ZNF229 ZPR1

Column: mmc1.docx-1-CD83
Caption: Supplementary Data 1
Genes (124): ABLIM3 ACOT8 ACTR1A ANKRD6 AP3M1 AP3M2 ARMCX2 BAG2 BAG3 BCKDK BTN3A2 CABYR CALCRL CALY CAP1 CHRDL2 CHST11 CIB2 CLIP3 CNTN6 COG5 CPNE7 CPSF4 CREB3 DDAH2 DENND2A DHRS2 DNAAF9 DNAJC2 DOCK9 ECEL1 EFEMP2 EHD1 ENTREP1 FADS2 FARSB FBXL2 GAL GLOD4 GPC6 GPR176 GPRIN2 GSPT2 HCN4 HEYL HSD17B14 IFI44 IPO8 ISOC1 JPT1 KCNE2 KLF8 L3MBTL1 LAMC3 LARP1 LILRA3 LRP10 LRRN2 MAGED1 MAN1B1 MAPK8IP1 MAST2 MDFIC MESD MGAT4C MINAR1 MLEC NEK6 NIPSNAP3A NPFFR2 NTSR2 NUDT3 NUPR1 NUTF2 NXPH1 NXPH4 PALD1 PCDH17 PDLIM3 PDLIM5 PEG10 PGRMC1 PHF11 PIAS3 PLXNC1 POFUT2 PPP1R17 PRAF2 PTDSS1 PUM3 REC8 RIGI RIMBP2 RPH3AL RRAGB RRAS2 RRP7A RTL8A SAMD4A SCGN SDCBP2 SEMA3C SHC2 SIN3B SLC39A6 SLC40A1 SNX10 STRAP SULT1C4 TCEAL9 TDRKH TENM1 TESMIN TMEFF2 TMEM176B TMSB15A TOM1L1 TSKU TSPAN2 VAT1 YKT6 ZNF219 ZNF544 ZNRD2

Column: mmc1.docx-1-CRIM1
Caption: Supplementary Data 1
Genes (122): ABCG5 ABHD4 ACTR10 ADAMTS9 AHNAK ANKRD50 ANO10 ARFGEF3 ARMCX1 ASB1 BSPRY CCDC90B CELF6 CEP15 CHDH CHST8 CMAS CROT CTNNBIP1 CYB5R1 DMRTC1B DNAJA4 DOK4 DPYSL5 ENGASE ENOX1 EPS8L1 ETNK2 FERMT1 FSTL5 FXYD6 GABRQ GALNT10 GALNT16 GMIP GNG12 GNG2 GOLM1 HCFC1R1 HES4 HSD17B7 IL17RD IMPACT INPP5K ISYNA1 KLHDC8A KLHL1 KLHL12 KRABD4 LDAF1 LMO3 LRP1B LRRC36 LYRM2 MCUB MEAK7 MESP1 MTARC1 MTMR8 MUC3B NABP1 NAGK NDST4 NIBAN2 NIT2 NLE1 NSFL1C NUDT11 NYNRIN OAZ3 OTULINL PCBP3 PCDH15 PID1 PLEKHG2 PLSCR4 PLXNA3 PNMA8A PRR5 RADX RAPH1 RASL12 RHBDD2 SAMD9 SARAF SCN3B SCPEP1 SCUBE2 SDK2 SEMA4A SFMBT2 SIDT1 SLC2A4RG SLC30A10 SLC35F2 SLC44A2 SLC7A14 SMYD3 SNTG2 SNX7 SRGAP1 STK32B STYK1 SULF2 SUSD1 SUSD2 SYT17 TENT5A TMEM255A TPPP3 TRIM36 TRMT112 TRPV2 VANGL2 VAT1L VEZT VPS35 WDR48 WFDC1 ZC3HAV1 ZCCHC17 ZFP64

Column: mmc1.docx-1-C1orf50
Caption: Supplementary Data 1
Genes (124): ACTR8 AIFM2 AK7 AKIRIN1 APH1B ARHGAP12 ARHGAP28 ARHGAP33 ARMH4 ASB6 ATOSB C19orf12 C2CD4C CANT1 CAPN12 CARMIL3 CCDC80 CDHR1 CEP70 CFAP251 CFAP90 CHODL CMTM1 CMTM3 COMTD1 CYP2R1 DACH2 DAPL1 DCAKD DCUN1D5 DDX60L DHDDS DISP2 DNAH14 DSEL ECHDC3 FAM163A FAM86B1 FGFBP3 FHOD3 FRMPD3 FTMT GADD45GIP1 GARIN1B GNG8 GOLT1A GPRIN1 GRIN3A HHIPL1 HSDL1 IFI27L2 IGFN1 INO80B KBTBD6 KCTD10 LBH LRMDA LRRC3B LYPD1 MAGED4B MANEAL MAPK1IP1L MOB3A MON1A MORN4 MYADM NAV1 NKAIN4 NOL4L NOPCHAP1 OSR1 PACRG PCED1B PGAP1 PNCK PNPLA3 POFUT3 PPM1M PPM1N PRXL2B PTCHD1 PYGO2 RAB3C RIMBP3 RIOX2 RTBDN RTP1 RUBCNL SARNP SELENOM SGSM1 SH3BGRL3 SLC52A2 SLITRK6 SLX9 SPINDOC SPMIP5 STARD3NL SWSAP1 SYT9 SYTL5 TEX26 THSD7B TIMCC TM2D3 TMC8 TMEM120A TMEM164 TMEM182 TMEM44 TMTC1 TPRG1L TSACC TSPAN18 TTPAL TUBA3D TUBA4B UHMK1 WTIP XTBD1 ZDHHC12 ZMYM1 ZNF572 ZNF827

Column: mmc1.docx-1-JAKMIP1
Caption: Supplementary Data 1
Genes (81): ADAMTS19 ALKAL2 AMIGO2 AMZ1 ANKDD1A ARL10 ASPG C1QL1 C1QL4 C1orf226 C2orf80 C8orf82 CC2D2B CCDC110 CENPVL1 CIMIP2A DBX2 DEFB124 DNAAF19 FAM174B FIBIN GARIN1A HES5 INKA1 KCTD21 KCTD7 KLHDC8B LAMA1 LDHD LIX1 LOC728392 LRRC24 LUZP2 MARCHF8 MDGA1 MMAA MMD2 NEXMIF NHLRC1 NKAIN2 NKAIN3 NPB NUDT10 PEDS1 PIANP PIRT PLD6 PLPP4 PRSS23 PRTG RDH10 RESP18 RGMB RNF175 RSPO4 S100Z SAMD9L SCARA5 SLC26A11 SMIM29 SPMIP8 SYT10 THAP8 TINCR TMEM130 TMEM17 TMEM196 TMEM217 TMTC3 TSPAN33 TUBB TUBB2B TUBB8 VGLL3 VPS37D VSTM2B ZCCHC12 ZCCHC18 ZDHHC24 ZNF233 ZNF449

Column: mmc1.docx-2-HSP90AB1
Caption: Supplementary Data 1
Genes (41): ACTA1 ACTC1 ARHGDIA ASB17 BAG1 BAG3 BAG6 CBL CDC42 CREB3 DYNLL1 EEA1 FGFR1 GRK6 HSPA5 HSPB1 JUP LDHA MAGED1 MAPK3 MAST2 MEST MSN NRP1 PAFAH1B3 RIPK2 RPL8 RPS27A SDCBP2 SNCA SNCG STRAP SUMO3 TP53BP1 TUBA1C TUBA4A TUBB TUBB2A TUBB2B ZNRD2 ZPR1

Column: mmc1.docx-2-CAP1
Caption: Supplementary Data 1
Genes (41): ABLIM3 ACTR10 ACTR1A AIRE AP3M1 AP3S1 ASB6 ATG12 AXL BAG2 CCDC90B CD44 CRYZ DMWD DOK4 DPYSL3 DPYSL5 EFEMP2 FXYD6 GNA12 KYNU LGALS1 LPP MAFG MAP6 NAGK NEDD4 NEK6 NHLRC1 NSFL1C PDLIM7 PIAS3 PPIB PRMT2 SLC25A1 SNX7 TBXA2R TH TIMP2 TOM1L1 WDR48

Column: mmc1.docx-2-TUBB8
Caption: Supplementary Data 1
Genes (41): ALK AP3D1 AQP1 BIRC3 CHDH DBI DCTN4 DNAAF9 DOCK9 FBXL2 FIP1L1 GNG2 GOLM1 HES4 HTR1A KLHL1 KLHL12 MDK MESD MOV10 MYL6 NID1 NIPSNAP3A NPY P4HA2 PACRG PEG10 PLEKHG2 PSMB2 RARS1 RFC3 RGS9 RIGI RPL30 RRM1 STK32B STYK1 SYT9 TRIM27 TRIM36 USP14

Column: mmc1.docx-2-SCPEP1
Caption: Supplementary Data 1
Genes (41): AKR1C1 ARHGAP33 ARHGDIG ASL CD38 CDC27 CMTM1 CSPG4 DNAJA4 DRAP1 EDNRB ENTREP1 EPHA8 FABP5 GLRA2 GRIN3A IL17RD MAPK8IP1 NUDT3 PDLIM3 PEA15 PGRMC1 PKIA PKIB PRSS23 PYCR1 PYGL RAD21 SCN3A SERPINB8 SRGAP1 SUSD2 TAC1 TAGLN2 TBCA TENT5A THAP8 THRA TXN YKT6 ZNF219

Column: mmc1.docx-2-RHOC
Caption: Supplementary Data 1
Genes (40): ACADM AHNAK CEP70 CMTM3 CPSF4 CTH CTNNBIP1 DRD5 EGF GABRA3 GFAP HMGCS1 IL3RA ITGB4 LAMA1 NIPSNAP1 NPY1R OPRM1 PDGFB PLSCR4 PLXNA3 PTDSS1 RHBDD2 RIT1 RPP40 RRAS2 S1PR1 SAMD9 SAMD9L SEMA3C SEZ6 SGSH SLC40A1 SMYD3 SNRPD2 SQLE TSPAN4 ZC3HAV1 ZCCHC17 ZFHX3
